Paper: PMC4759767
Source: Rummagene, which extracts columns of genes from supplementary tables. Genes are given as human symbols even where the study used another organism, and not in the table's order.

Column: 12859_2016_Article_942.nxml--Model
Caption: for DOX and CARBO were selected based on overall performance from statistical testing (Table **2**)  Genes from the best COXEN models for predicting clinical response to doxorubicin and carboplatin in the COS33Doxorubicin model NCI60-COS16-COS16-COS33TLE1EIF6TESCarboplatin model FACC-COS16-FACC-COS33HES3LOC100688725PSMD3cOR4F25KIAA0922
Genes (6): TES, PSMD3, EIF6, HES3, TLE1, TMEM131L
